Paper: PMC10293246
Gene lists read by software from the paper's tables and supplementary files (Rummagene). Names were converted to human gene symbols, whatever the organism studied; row order is not kept.

Column: 41598_2023_Article_37537.pdf-6-F
Genes (5): F10, F11, F12, F8, F9
